Source: Rummagene, which extracts columns of genes from supplementary tables. Genes are given as human symbols even where the study used another organism, and not in the table's order.

Genes (5): TOX3, SMAD7, NR5A2, EEFSEC, CHRNA3
Column: v1.xml-Table_3-Mappedgene

Paper: PMC4221293
